Paper: PMC4438953
Gene lists read by software from the paper's tables and supplementary files (Rummagene). Names were converted to human gene symbols, whatever the organism studied; row order is not kept.

Column: mmr-12-01-0885.nxml--mRNA
Caption: and 19, respectively. The associations between the miRNAs and the mRNAs are listed in **Table IV**  miR-mRNA network characteristicsmiRNAhsa-miR-494hsa-miR-96hsa-miR-455-3phsa-miR-542-3phsa-miR-183hsa-miR-374ahsa-miR-375hsa-miR-21hsa-miR-7hsa-miR-148ahsa-miR-192hsa-miR-221hsa-miR-34bhsa-miR-490-5phsa-let-7fhsa-miR-15bhsa-miR-424hsa-miR-454hsa-miR-98mRNARUNX1T1AGPSCDK19ENAHIKZF2MAGI1MEIS1NEBLNFIAPAQR8PDCD4PLCXD3PLEKHA6PTGER3RECKSESN1SH3BGRL2SLC16A7TACC1ATOH8C18orf25CAPN5CBX3CCNG2CCRN4LCDK6CHRDL1CILPCKS1BCLPTM1LDIAPH2ESPL1FBXO45FCHO2GALNT2GAS7HLFIRS1ITGA9ITPR2KIAA0141KLBLIFRLYRM7MBNL3MRPS23MYRIPNADKNCF2NCOA1NR2F2NTRK3PER3PHF17PLAGL1PPFIA1RUFY3SAMD5SLC16A6SLC7A11SLIT3ST3GAL3TACR1TOR1ATRIOBPVSIG10WDR26ZNF281
Genes (19): ADH1B, BBIP1, CD1C, CDH3, COL4A6, CXCL1, CXCL8, GCOM1, GSTM5, HLF, HPGD, KRT17, MMP1, MMP3, MYO1B, PADI1, PTHLH, SPNS2, TNXB

Column: mmr-12-01-0885.nxml--Target
Genes (68): AGPS, ARK2N, ATOH8, CAPN5, CBX3, CCNG2, CDK19, CDK6, CHRDL1, CILP, CKS1B, CLPTM1L, DELE1, DIAPH2, ENAH, ESPL1, FBXO45, FCHO2, GALNT2, GAS7, HLF, IKZF2, IRS1, ITGA9, ITPR2, JADE1, KLB, LIFR, LYRM7, MAGI1, MBNL3, MEIS1, MRPS23, MYRIP, NADK, NCF2, NCOA1, NEBL, NFIA, NOCT, NR2F2, NTRK3, PAQR8, PDCD4, PER3, PLAGL1, PLCXD3, PLEKHA6, PPFIA1, PTGER3, RECK, RUFY3, RUNX1T1, SAMD5, SESN1, SH3BGRL2, SLC16A6, SLC16A7, SLC7A11, SLIT3, ST3GAL3, TACC1, TACR1, TOR1A, TRIOBP, VSIG10, WDR26, ZNF281
